Paper: PMC11043543
Source: Rummagene, which extracts columns of genes from supplementary tables. Genes are given as human symbols even where the study used another organism, and not in the table's order.

Column: fmolb-11-1361386.nxml-TABLE_4-Gene
Genes (5): SMAD9, CTNNB1, GNRHR, BDNF, IGF2

Column: fmolb-11-1361386.nxml-TABLE_5-Gene
Genes (7): SMAD9, NR4A1, JUNB, PAK6, KISS1R, IGFBP1, MT-CO2
